Paper: PMC8102483 (part 7 of 9)
Gene lists read by software from the paper's tables and supplementary files (Rummagene). Names were converted to human gene symbols, whatever the organism studied; row order is not kept.

Column: 41419_2021_3724_MOESM8_ESM.xlsx-IM_Mgl1_CtrlPsor_DEG_SigUpGene-Unnamed_0
Caption: chart in (Fig. 3D) and all differential expression data was listed in (SI Table **4**)  Supplementary table 4
Genes (1007): RGS18, CDKN1B, SECTM1, QSOX1, METTL26, ALOX5, CPVL, FKBP1A, POMP, TMSB4X, GTF3C6, GLUL, GALC, NDUFV2, LAMTOR2, CLMN, PPDPF, SNX24, PSMA4, PSMD2, COX7B, DECR1, COMMD6, ACTB, CCNH, NDUFS7, SUMF1, NDUFA3, OLFML2B, NCSTN, ITGAE, TMIGD3, KIFC3, RNASEH2C, PILRA, PGD, PAPSS1, HEBP2, FAS, RAB11A, CDK2AP1, HLA-DMA, MICOS10, ATP11A, S100A4, FCGR3A, CYTIP, CAPG, IL15, MRPL40, PSMA2, ELOB, MGMT, TMSB10, S100PBP, NDUFC2, LDLR, SNRPE, SUMO2, HLA-C, RAB5IF, PSMA3, MZT2B, UFC1, MIF, ATP5F1D, PFN1, HSD17B10, SERF2, HCFC1R1, C1orf162, MEGF9, ARF3, TMEM59, RICTOR, R3HDM4, HSD17B4, MGST2, PRKCA, MAPKAPK3, UBA3, P4HB, GPR160, RNF7, HGS, CCT8, EFHD2, TYMP, HPRT1, JPT1, JAML, S100A2, BCL6, MTHFD2, SLCO2B1, BAG1, EREG, MRPL41, TPI1, FES, ATP5PO, VCAN, MRPL28, LMO2, TMEM50A, ADPGK, NDUFA11, PPIH, ALKBH7, CCNDBP1, SLC12A9, NDUFB10, RIC1, S100A9, SQOR, ETFB, CNPY3, SLC25A13, SLC2A14, NRG1, CD81, UBE2I, AGFG1, IL2RG, VTI1A, PYGL, SLC8A1, LSM7, SEC61G, ORMDL2, TIMM13, MYO1G, RANBP1, SEPTIN9, ITGB1BP1, CEP135, WDR75, BTAF1, CASP1, SEM1, SNRNP25, RTCB, UBE2E3, HCK, MACROH2A1, CWC15, APOOL, PSMD14, DCD, CD69, TRAPPC6A, RNGTT, PAK2, ATP11C, APBB1IP, PLXNC1, IFI27L2, IFITM2, JKAMP, IL1RAP, NDEL1, TPK1, CIAO2B, VDR, SELENOT, RALGPS2, H2AJ, GNG5, PSENEN, ARID5B, WARS1, SCAND1, YWHAB, RHOH, ERH, GRHPR, RPL26L1, UQCRH, SRSF9, CSTA, NRDC, VPS4B, ACSL1, CERKL, KDELR2, CST7, CLTB, GLRX, ENO1, PKM, GTF2A2, SCO2, CLEC4A, MNDA, SRI, CTSH, C19orf38, PSMA5, PKIB, LAPTM5, BLOC1S1, NIT2, ATP11B, MARCHF1, NASP, TMEM135, KRT6A, SERP1, FAF1, SAMHD1, PPP1CB, PPA2, SPAST, SARAF, CAPN12, HIPK2, DENND1A, PSME2, LSM6, ECHDC1, CARD16, PDIA4, TPM3, PTPRC, COX7A2, FBXO42, NMI, RGS19, PSTPIP2, TOMM22, COMMD7, DNAJC15, HRH2, SMIM30, N4BP2L1, ADAR, PHACTR2, REEP5, CHURC1, ARID1A, ZNF518A, TSPO, TM6SF1, PPP1R7, SMC3, SH3TC1, BIN2, PLAAT4, POLR2K, NDUFA9, ATP2B4, HCST, ADSS2, GDI1, FCN2, CCND3, ACOT9, NDUFB7, COX6B1, ATOX1, POLE4, SNRPB2, TBCB, ARPC3, UBL5, CBX3, AREG, TXN, IFNGR1, DUSP1, PUDP, RASSF4, SUPT4H1, BRMS1, KLHL2, CXCR4, GLB1, PTK2B, NME1, HDAC4, DYNLRB1, BANF1, NOP58, STIM1, GDI2, CFL1, MRPS18C, XRCC4, ATP5MC2, CTNNBL1, UBXN4, S100A11, SNRPG, SSR4, KCNAB2, PLP2, TERF1, NBDY, AZI2, SEC61B, PARK7, EIF3B, VMP1, PSMB1, NAMPT, VPS25, TOM1, FCAR, CRYBG1, SRP19, UBA52, COPS6, PHF21A, AP2S1, VAV3, LGALS2, UQCC5, TMEM167A, RNF181, CLEC7A, IDH3B, ITPK1, PSMC5, LMAN2, SMCHD1, SNX5, CDC42, VAV1, LSM5, TREM1, SERPINA1, RPS19, CNN2, ACTN1, UFD1, NDUFA13, RBX1, S100A8, SLC25A26, EDF1, POLR1H, TIPE2, IDH3G, SH3BGRL3, NAAA, ANKS1A, KRT5, NDUFS2, COX14, CALHM6, BEX4, TBXAS1, COMMD10, H2AC6, PCNX1, ZNHIT1, CLEC4E, MCMBP, COPE, TESC, SSBP1, ETHE1, PARP14, RARS2, PTPN18, UBE2F, SF3B5, ATP5MK, PRR13, EIF4G3, CIB1, XRCC5, GPCPD1, KRT16, RBM26, ZCRB1, CYCS, NDUFAB1, LY96, CYBB, SNX4, KCNE3, TMEM208, KRTCAP2, MRPL33, PGK1, ARB2A, HMGN2, TXNL4A, ECHS1, PSMD8, CLEC1A, MAML3, GK, EAPP, DENND3, DNM2, WAS, DUSP2, MIF4GD, PDIA3, DBNL, KRT6B, DMXL2, NSD1, PLBD1, COMMD8, SMAP2, CEACAM4, UQCC2, MPPE1, EID1, UBE2J1, TMCO1, RNF144B, SDHC, PPIA, GSN, ATP5PB, HIGD2A, BTF3L4, PSMA1, GCA, PCMT1, EIF3K, VPS28, HAUS2, SMAP1, RPL28, NDUFS8, AIF1, FCER1G, TAX1BP1, PRELID1, COX6A1, PPIB, BRK1, DCXR, BABAM1, CD63, CNIH4, SAP30, FIS1, GSTP1, PLSCR1, RGS2, CARD9, TYROBP, CORO1A, POLR2B, SEMA4D, S100A7, PSMG2, ERP29, SUPT16H, LYZ, BUD31, GGT5, FCHSD2, UBLCP1, COPB1, MS4A6A, TAPBP, YWHAH, VAMP8, G6PD, QPCT, CMSS1, RPS17, MRPL21, OAZ1, CIMAP1B, CISD3, SLC25A5, YIF1B, RBIS, SLC2A3, NDUFA5, METTL5, MRPS34, SEC11C, UBE2V1, ATP5MC3, ATP5MJ, BCAP31, RPL9, BST2, GET3, UBXN2B, DGKZ, IGSF6, TMED9, C1orf122, OS9, GSTK1, HLA-DRB1, COX5A, PCED1B, GID8, SLC39A8, DDOST, HLA-F, PSMB2, C19orf53, ACLY, GCNT1, PDCL3, GPSM3, COMT, HMGN1, RTF2, PSMB4, MRPS15, CAPNS1, ARPC5, TIMM8B, RAB27A, MYL12A, STRAP, USO1, UGP2, PTTG1IP, IFITM3, SPPL2A, COX7C, LAIR1, PTPN2, SLC7A5, MYCBP2, ATP5ME, INPP5A, COMMD4, DYNC1I2, FRG1, RAC2, TMED3, EIF3I, ABRACL, ARPC2, SLC11A1, NDUFB5, MYO1F, ATP5PD, NUP58, CSRP1, ANP32A, NDUFS5, DDHD1, CD37, COX5B, DIAPH1, S100A6, NDUFA12, ABCC4, MRPL13, YPEL5, CCDC90B, DERA, PYCARD, RAB32, RPA3, RELCH, BSG, HDAC1, COX4I1, HLA-DMB, TMBIM4, UQCR10, MAD2L2, RBM3, HLA-DQA1, MYD88, CMPK1, TMEM258, CHURC1-FNTB, ATP5PF, SPCS1, SPCS2, OST4, IRAK3, RNASEK, NAA38, ATP5F1E, SFT2D1, TNFSF13B, KRT17, ASGR1, EIF4E2, DAP, DBI, VAMP5, WDR11, ROMO1, S100A10, MDH1, YIPF4, PPCS, FYB1, ANXA6, PDE3B, MGAT4A, IGFBP7, NDUFA1, MZT2A, PARVG, TPGS1, VPS29, TNFSF10, ANAPC11, DNMT1, POLR2I, TRIP4, COX6C, PET100, NFXL1, GLRX3, CLEC11A, GYG1, LAMTOR5, SRP9, USP53, DNAJC13, AGTRAP, OPTN, MPHOSPH6, GAPDH, ADI1, COXFA4, MYL6, STAT5A, NDUFB8, GLG1, SNRPF, PSMB10, H1-10, RALA, CD48, C1QBP, NAA10, CLIC1, ARHGDIB, KRT14, DAPP1, CDC50A, PRPF38B, CCS, GTF3A, ENY2, CYBA, IDH1, TXNDC17, UQCR11, TIAL1, ARPC1B, SLC25A3, HIGD1A, CTSA, SEC13, OSTC, RER1, MRPL52, GGT1, AAMDC, DYNLT1, EHBP1L1, GTF2H5, AP3S1, LSM8, IDH2, SLC16A10, NFIL3, VMA21, HMGB2, PSPH, RABAC1, ATP5F1B, LIMK2, WDFY3, ARF5, MARCHF2, RNASE2, DDIT4, BRF1, CD52, RPL35, HNRNPDL, CZIB, NOP10, ZDHHC20, COL23A1, HLA-DRA, SNRPA1, UBE2V2, LYSMD2, NDUFA2, SRA1, TSEN34, MXD1, MRPL23, PHKB, ARL6IP4, CRIP1, PI4K2B, ARHGEF6, NAIP, GMFG, ARL2BP, LDHA, USP33, ZCCHC7, SMIM7, CD93, SPATA6, GSTO1, SYAP1, CLEC10A, DEK, EMC3, SLC66A3, SCPEP1, CLTC, BRD7, RSU1, PSMC4, SORL1, SMC4, POLR1D, DNAJB12, PSMB3, SEC23IP, SLC39A11, MYL12B, WWP2, GJB2, TRAPPC1, CNDP2, RPS15, CPPED1, PSMA7, NICOL1, GHITM, AURKAIP1, H3-3A, TBCA, FAM162A, RHOC, COTL1, TBC1D14, RBM33, CALM3, DAD1, TMEM230, NUDT1, KLHL8, LST1, NELFE, TFPT, DCP2, RNH1, JAK2, RANBP2, SYNGR2, SP110, UTRN, GFUS, POLR2J, DENND10, LAP3, PAXX, HLA-B, TASL, LYPLA1, FPR1, ATP5MG, TSC22D3, TAF10, RABGAP1L, THBS1, CD300E, COPZ1, PPP4C, LAMTOR4, OLA1, JOSD2, DOCK5, TUBGCP2, MCRIP1, UPP1, CDC37, GAB1, SMCO4, PPP1CA, DGUOK, SF3B6, NDUFB2, IREB2, GPX4, ASGR2, SLC16A3, RAB31, TCP1, HLA-DPA1, AOAH, TXN2, PSMB9, SPCS3, FAM107B, REEP4, SSR2, HLA-A, ATP5MF, CD14, ETV6, INSR, KIF13A, ATP6AP2, CUTA, ACAA1, GNAI2, RTRAF, MAP2K2, JAK3, MDH2, THOC7, USB1, ABI3, PRMT9, PHPT1, TMEM256, PSMD13, PIM1, IRF7, CKLF, SPRR2A, MICOS13, SELENOH, P2RY6, DPYD, CPQ, SUMO3, API5, UBALD2, MRPL54, POLR2G, ATG3, TMEM131L, COA3, RASGRP2, CHCHD2, PSMD4, SNRPD2, NDUFA6, MCUB, LGALS9, PRDX3, TMEM160, COPS9, MOB3B, ELOVL5, KSR1, HLA-DQB1, LGALS1, B2M, HAT1, CHCHD7, SMARCA5, ESD, PYURF, SSR3, LY86, STXBP2, POLR2L, IFRD1, TOP2B, RNF149, SIGLEC10, HCLS1, HLA-DPB1, SLIRP, GIMAP7, RIPK2, TMEM14B, DUSP10, PKD2, SUB1, C1QB, PLEKHA7, MRPL15, OSTF1, CYRIB, CENPX, TMEM219, PRDX5, GALNT1, ALPK1, SHKBP1, RNASE6, EIF4EBP1, PPP2R3C, ARL5B, COPS3, FUOM, NDUFS6, CFP, SLA, HDGFL2, EIF3G, TMA7, SRP72, GNA15, HSBP1, DDRGK1, PPT1, PGAM1, ACTN4, SHISA5, HINT1, RPL18A, RESF1, NDUFB11, STK17B, EIF3M, APAF1, ZNF277, LIMD2, ANXA2, PFDN4, CD74, PRPF31, PDCD10, ITGB2, SBNO2, EXOC6, HDAC2, LAMTOR1, SUMO1, LDLRAD3, IL17RA, POLR2E, WDR41, SS18L2, DCTN3, LPGAT1, PPP2R1A, ACTR2, UQCRB, STAT1, COMMD1, PAIP2, CAPZA1, AGTPBP1, BBLN, ATP5MC1, AP2M1, CSNK2B, SSB, SLC25A25, DHRS4, LENG8, CHMP2A, HMGN3, IARS2, TRAPPC2L, GUK1, PCBD1, YIPF3, UQCRQ, PSME1, COLGALT1, CHCHD5, TSLIG1, MAPK14, LSM4, STAT3, FAAP20, PSMB6, TKT, NDUFB1, NDUFS4, NECAP2, COX8A, OXSR1, TCIRG1, MRPL20, PSMB8, CYBC1, AP2B1, NDUFV3, FKBP5, NUCB1, CHP1, FCGR1A, NRF1, NSFL1C, NDUFB3, TUBA1A, APRT, ATP5F1C, ANAPC15, TMEM167B, UIMC1, ATP5IF1, LEPROTL1, RPL27A, MVP, SAMSN1, KRT6C

Column: 41419_2021_3724_MOESM8_ESM.xlsx-IM_Mgl2_CtrlPsor_DEG_SigDownGen-Unnamed_0
Caption: chart in (Fig. 3D) and all differential expression data was listed in (SI Table **4**)  Supplementary table 4
Genes (147): EIF4B, ADGRG6, CXCL8, ARHGAP5, SPAG9, RHOQ, KMT2E, EPB41L1, CXCL2, GYPC, ARRDC3, NKRF, SDCBP, UBAC2, ZC3H12A, SH3BP5, TOB2, CSNK1E, MAP2K3, LRRFIP1, H2AZ2, RASAL2, INSIG1, GLCE, HDAC9, CBLB, LIMCH1, CFD, ZBTB7A, FGL2, DDX3Y, IER3, HSP90AB1, DDX18, HSPA1A, EMP1, KDM6B, NFE2L2, STX11, NFKB1, NR4A1, PLAUR, KLF4, ITGAM, TOP1, CTTNBP2NL, G3BP1, LYVE1, EHD1, SQSTM1, ABCA1, NAV2, OGDH, PPTC7, ITPKB, LMNA, PID1, JAG1, TXNRD1, DNAJB6, PEAK1, ZFYVE16, ETV3, SIK3, TIAM1, JUND, IL1R2, NAA50, MKLN1, NR4A2, SLK, FOXO3, HLA-DRB5, EZR, SELENOK, BCAT1, ID2, ADGRE5, BCAR3, CTSL, IRAK2, HNRNPH3, SNN, FGFR1, NFKBIA, GATM, WLS, STK4, TLNRD1, CAPN7, MAPKAPK2, ATP6V1H, ARL4C, HMOX1, PNRC2, PRNP, CST3, ME1, FEZ1, SLC40A1, PPP3R1, NRP2, PLXDC1, PPP2CB, PFKFB3, CREM, RASGEF1B, DNTTIP2, CLDN4, SPATS2L, SERTAD2, FSCN1, EDA, DUSP5, FPR3, MAFF, FOSB, KLF2, LGMN, FXYD6, DNM1, IVNS1ABP, GPR183, AFF3, CDC73, TNFRSF1B, RIT1, PDE4D, PDE4DIP, DDAH2, MAMDC2, FNIP2, TPRA1, NXT1, CCDC152, HIVEP1, CCL2, GCLM, SLC17A5, GSAP, CKS2, HTRA1, SCARF1, RLF, METRNL, ATP1B1, SH2B3

Column: 41419_2021_3724_MOESM8_ESM.xlsx-IM_Mgl2_CtrlPsor_DEG_SigUpGene-Unnamed_0
Caption: chart in (Fig. 3D) and all differential expression data was listed in (SI Table **4**)  Supplementary table 4
Genes (148): CTTNBP2, DOCK5, TUBA1A, CIMAP1B, QSOX1, KIAA0319L, SAP30, S100A9, PLTP, SECTM1, ISG15, FAM168A, GLDN, SLC16A3, S100A2, HLA-DQB2, HRH2, ABHD18, HSD17B4, JAK3, S100A7, CLEC7A, VAMP5, TMIGD3, ENOX2, LY6D, TMEM144, YWHAH, NFXL1, IL17RA, TMEM160, ZBTB16, LENG8, IRAK3, CALHM6, FCGR1A, JPT1, KLHL2, BLTP2, FGD3, RNASEH2C, FGD2, NAIP, IFNGR1, STAT1, ATF6B, AMBRA1, SLC11A1, RABL6, AOAH, CCL13, GBP1, PARN, CNTLN, MGAT4A, RANBP1, VCAN, CCL18, GIMAP7, SMAD5, KRTDAP, THOC2, PHF21A, SPG7, KRT6C, CLEC4G, SRM, FPR1, TRIP4, RFX7, JOSD2, GTF2H5, TSPAN33, KRT14, OLFML2B, DPYD, PHPT1, TXNDC17, S100A8, ENPP2, NEURL2, PDIA4, EVA1B, GPHN, PPA1, PRELID1, EIF4E2, IFITM2, CNOT7, CARD9, FCN2, GK, SLA, CD209, WDR11, FKBP5, KRT6B, KRT17, ANKS1A, SIAH2, TYMP, CTSC, LGALS7B, SLC16A10, GGT5, LAP3, AP2A2, MYO1G, HCFC1R1, NRG1, SLCO2B1, FCGR3A, NUDT16, KRT16, TBC1D14, KRT5, APBB1IP, SLC12A9, MARCHF1, CSTA, KRT6A, CHCHD7, TNFSF12, GCA, SERPINB4, BLOC1S1, PCNX1, PSME2, TSEN34, CDH12, RABGAP1, STX12, CFP, RBPJ, CLEC4E, GSDMD, MRPL3, SLC2A3, PAK2, VPS39, POLR2I, EHBP1L1, UBLCP1, SBNO2, LIMD2, NMI, USP25, IFITM3

Column: 41419_2021_3724_MOESM8_ESM.xlsx-IM_Treg_CtrlPsor_DEG_SigDownGen-Unnamed_0
Caption: chart in (Fig. 3D) and all differential expression data was listed in (SI Table **4**)  Supplementary table 4
Genes (6): SLC16A10, LGALS7, FAM13A, KLHL24, HOPX, SREBF2

Column: 41419_2021_3724_MOESM8_ESM.xlsx-IM_Treg_CtrlPsor_DEG_SigUpGene-Unnamed_0
Caption: chart in (Fig. 3D) and all differential expression data was listed in (SI Table **4**)  Supplementary table 4
Genes (803): PBX2, RPL9, MTPN, FOXJ3, ATP5MF, SRSF2, ITCH, DPH7, ANP32E, SPTLC1, RBMS1, TMSB10, ZMYND8, POLR1H, TIMM13, IKBKB, ITGAL, MSN, MGMT, IFITM2, ADRM1, UBE2E3, METTL26, PSMA2, SEMA4D, HK1, PHRF1, ATG12, POLE3, IDH2, CCDC69, SND1, PUM2, AFG2A, COL6A3, ATP5MK, BUD31, UBE2L3, CHMP2A, GUK1, GRIPAP1, SLC2A3, DMAC1, POLR2K, XPO6, BRD7, PPP1R21, PARP14, EIF3B, FRMD4A, COA4, CALM3, CNP, STX18, PRPF40A, TOX4, ATF4, SAP18, DDX42, PTBP2, GPATCH8, LSM6, SPAG7, GPATCH2, SEPTIN9, ZNF706, LTO1, MIER1, PYURF, MYL12A, TMCC1, WASHC4, ERCC6L2, HDAC4, FBXO9, MAGOHB, ITFG1, CARD11, RBM6, RSU1, LARP7, RMDN1, NDUFB8, C5orf24, SEC11A, YIPF4, SLIRP, COX6C, SNX6, MTCH2, CERS6, IL17RA, RAPGEF6, ATP5F1E, UBE2L5, FLII, KDSR, POLR2G, GIMAP4, KANSL1, PHF11, NUBPL, EHBP1, TXNRD2, CLTB, HTR7, TSPAN14, KCNAB2, EIF2S3, WDR7, GPATCH2L, PMM2, CBR4, ARPC5, HFM1, TNFRSF14, PSMD9, LARS1, VPS29, DENND2D, PNN, STAU2, MVB12A, DIAPH2, TTC39B, NDUFA6, EXOSC6, UFD1, BLOC1S1, ELP3, COX10, PRMT2, RRBP1, GSTO1, NDUFA2, CPSF6, SIRPG, SNRPD1, FYB1, ADAM12, TTC14, PSMB4, INVS, GTF2A2, MRPL11, RPL36AL, NEDD4, SCAPER, ANKRD36, KIAA0319L, AP3B1, TAMM41, RBBP6, TMED4, PPP1R12B, POLR2C, CLTA, MAP3K11, ZFYVE27, LATS1, CKLF, S100A8, PRKCQ, DDX46, SEC61B, SERBP1, RNGTT, COX7A2L, ANAPC5, TMBIM4, RBM42, WDR45B, USP22, MYDGF, AMMECR1, SIT1, FAM168A, PRXL2C, PARP16, DHX9, CALM2, DDX17, ANKRD44, PSMA1, CTSS, KIAA1328, GYPC, FAM3C, TSC22D4, CRLF3, PRELID1, CRIPT, ACTR2, COXFA4, MAML2, FAM193A, PPP4R1, CBX3, SNUPN, KATNAL1, NDUFA10, FIG4, RGS19, FUBP3, ECI1, HECTD1, TRIP12, ILK, THADA, RGL4, NDUFA1, BCL2L13, GTF2H5, BLCAP, SPCS2, COX6A1, SMC6, ATP2A3, CDC25B, NOMO1, VPS39, DECR1, NDUFAF6, EIF3E, SEC16A, S100A9, NEMF, SLC7A6, SLX9, SLC38A9, MTFR1, PARN, MRPS12, RALBP1, UCP2, USP34, RAB4A, HNRNPD, ETFA, RCC1L, KRT16, MRRF, SCFD1, HADHB, LMAN2, BAX, MRPL33, HMGXB4, IREB2, ASCC3, TMSB4X, WDR43, NDUFA13, CTDSP1, ITGA4, ADAM19, TRPC4AP, MARCHF5, C19orf53, DCTN3, SUSD3, WAS, HMGB2, NBPF15, PRELID3B, DIP2A, METTL4, SRI, WDR1, ATXN2, TRMT11, PHKB, HMGN3, EXOC2, GTF3C6, IFI27, GPSM3, UFC1, STAT1, GALNT2, EIF6, TM2D1, TNKS, TMED8, ARPC3, SH2D2A, ING5, ARID1A, ZNRF1, TRANK1, ARMH3, COMT, VPS36, MTX2, CD2BP2, SSBP4, HLA-A, SP3, ADK, NUP50, GIMAP7, MIF, PFKFB3, LMNB1, ALG5, MRPL21, SEM1, ZNF518A, UIMC1, SYNRG, PLEKHA3, NUDT5, AKT2, BRK1, XRCC6, FIS1, SFSWAP, SRPRA, SPOCK1, SUCLA2, NPM1, RPS19BP1, SHISA5, SRPK2, BCLAF3, CYBA, DGKA, RPS28, EEF1E1, UBE2E1, MPRIP, PLEKHM3, FKBP8, INO80, WWP2, KRT17, GSPT1, NSD2, MRPL42, ITM2A, TNFSF10, TBCB, POM121, SELL, DARS1, SELPLG, DENND1A, RABGAP1, BCL11B, PSMB10, SLC66A2, USO1, AP2M1, VMP1, TMEM131, HNRNPA1, UBR3, SF3B3, ANXA7, CARS2, TBC1D10C, NOTCH1, DDX5, RBL1, PARG, VPS13D, MVP, CD4, MYL6, NLRC3, ZMAT2, ELP5, TMA7, PSME3IP1, TMBIM6, CHCHD1, U2AF2, RTCA, LEF1, CD7, TFRC, USP7, ELOB, EEFSEC, SH3BP1, STXBP5, S100A7, TTC17, SUCLG2, RBCK1, SFMBT2, U2SURP, GRAMD4, SENP6, ATP6V0E1, RBX1, HIF1A, RAB3GAP1, PSMB7, GOLGA8B, GDI2, ZZEF1, DCTPP1, FIBP, GLRX5, C1D, LBR, GMFG, SLC16A7, RIN3, SUPT4H1, RNF166, USP16, DDX50, COX5A, ANKRD26, PSMA4, PEX2, CEP192, MIS18BP1, MAGED1, PPFIA1, CDK12, CNOT1, ATP6V0A2, TRIM56, ARPC2, ABHD17A, SMARCAD1, SP100, ICE1, IL32, PDCD10, PLCL2, CRBN, HDLBP, GSR, PDSS2, CD3G, ST6GAL1, ECHDC1, IAH1, ZC3H18, MED19, SRSF5, MBD5, MRE11, NPIPB5, ZMYM4, NICOL1, CSK, TIA1, SMARCA5, NDUFA3, CD79B, TARDBP, HIRA, PPIA, PSMD7, SP110, RFC1, CYRIB, NBN, TIMMDC1, NKTR, CIRBP, TMED9, COX7A2, STX16, ANKIB1, IRF2, PTBP1, SLC30A9, ARPC5L, TBC1D5, CNTRL, DYNLRB1, COP1, RERE, IVD, RPS24, LDHB, TENT2, ERH, SIRT2, ECHS1, AGTPBP1, TBC1D20, RBM4, RBM19, EVL, ATXN10, SQOR, N4BP2L2, ARAP2, RABL6, PHPT1, H1-2, FKBP1A, DOCK2, SMYD3, ETS1, DOCK10, ATP8A1, ATE1, MARCHF8, ADD1, RSL24D1, ATP5MC3, ARHGAP35, STK39, PEBP1, TC2N, FBXL17, TRAPPC1, RCSD1, ABRACL, S100A2, DDX1, COPE, CFL1, MRPL28, H2AJ, NLRP1, FBXO21, USP24, ITGB2, HAPLN3, MDM4, DCUN1D1, SNAPIN, GIGYF2, XRN1, HDAC2, LAMTOR4, PSMA5, ZFR, MORF4L1, SRRM2, TNFAIP8, CELF1, ZFX, MMADHC, ATP5ME, TCIRG1, RARS2, IARS1, SERF2, VDAC3, DPM2, CDC40, NAA38, YBX1, CCM2, EML3, CD2, TNRC18, SNRPB2, SEPTIN7, SLC6A6, APPL1, ANXA4, TRAF3IP3, HMGN1, EMP3, ATP5MJ, VTI1A, NDUFAF3, HDAC7, MYO9A, HS2ST1, SCAP, CD47, ATP6V1H, KDM4C, PSMB9, ANAPC11, IFI27L2, COX6B1, MIEN1, TMEM165, WDR70, RAC2, TM9SF3, NDUFAB1, NOAZFP, NDUFC1, ADAT2, KRT14, ATP6V1F, S100PBP, PSMC5, RRM1, CSDE1, GALNS, BCKDHB, S100A11, MYCBP2, ETV6, IFI16, RCOR3, MRPL43, SAMD9L, LAMTOR2, KRT6A, ZNF451, SOS1, WASHC3, EXOC4, SLFN5, RIC8B, PPP3CB, GLO1, MIA2, JAK2, TMEM258, KRT6B, DDOST, ARHGAP25, SSBP1, YLPM1, SDCCAG8, ARFGEF1, OCIAD1, ATP5F1C, COX7B, RNPEPL1, AGFG1, UQCRH, SMIM20, CDC42, CCDC14, POLR2L, ZAP70, SNAP47, UBE2N, NDUFC2, NUDCD3, SPIDR, EIF1AX, DDHD1, PMF1, ERICH1, UGGT1, H2AZ1, ANKRD17, LSM14A, TMUB2, PHF14, LY6E, SP140, VPS35L, LRPPRC, ATP6V0B, FLI1, VRK1, PSMD4, JAK3, SATB1, PWWP2A, DAZAP1, RPLP0, RAD21, KLHL20, LY96, MED13, GLIPR1, KRT5, PGS1, SUZ12, RFLNB, EHMT1, NECAP2, SELENOH, ZMYND11, RCN2, ING3, CORO1A, SRP9, PARP1, PIK3R1, RHOT2, UBXN4, TMC8, SNX5, TMX3, FURIN, CAPZB, DCTN4, KPNB1, PREX1, RPS19, ADH5, URM1, KPNA3, MDM2, GRAMD1B, TPM3, AKNA, NSRP1, TRIP11, NUDT2, UBE2V2, POLR2J, EIF2AK2, DIDO1, ANKRD36C, WIPF1, PRDX3, SEL1L3, DOCK8, CNDP2, MYL12B, CYBC1, ACACA, ABHD12, MLLT10, PAK1IP1, ESD, DEF6, ENOPH1, SIDT1, RAD51B, CARD8, POLG, RBM33, FARS2, FAM50A, STING1, VWA8, ATP5IF1, RUNX2, MGAT1, ERI3, TRIM22, NUP37, CD3D, MFNG, ZRANB2, ACTR3, COX20, ARGLU1, PPIP5K2, SUPT3H, MRPS26, UTS2, PAXX, RNF114, GPR155, ABHD14B, SUMF1, TAPBP, PRKCB, NDUFS5, MKNK1, DELE1, PPIB, CHD9, SPCS3, AGK, GRN, CAND1, PSMC3, DCTD, PIGK, TNRC6C, TBCK, IFITM1, ZNF524, TMEM59, COX7C, PSMD14, CTC1, FOCAD, IFITM3, UBE3A, NOL7, UQCR11, COPB1, SMARCA4, DPP7, SRRT, NSD1, SF3B6, ANKRD49, DNAJC13, MOSMO, FBXW4, CNOT8, SSU72, LIMD2, CD6, MAP3K7, C1orf35, DRAP1, DRAM2, PARP9, HNRNPA3, RAB27A, TBCA, LCP2, UPF2, ANGEL2

Column: 41419_2021_3724_MOESM8_ESM.xlsx-Mes_DP-DS1_CtrlPsor_DEG_SigDown-Unnamed_0
Caption: chart in (Fig. 3D) and all differential expression data was listed in (SI Table **4**)  Supplementary table 4
Genes (334): SESN3, TOX, CACNA1G, PAMR1, TULP2, SERINC5, MTURN, SGCA, MYH10, LRRN4CL, TEF, GALNT17, ARHGAP26, ATF7IP2, RIMKLB, CDC27, ARHGAP28, PLCB4, ZNF423, CDKL4, ATP11A, LGALS7, LDLRAD4, CDC42EP3, UBE2Q2, FGFBP2, SOX4, TBX15, MFAP5, STON2, WNK2, MAGI1, DOK5, CDO1, MARCKSL1, FBXO32, HPSE2, HAPLN1, LEF1, LIMD1, NPAS3, PER3, MATN4, MCC, TTC3, SEMA3B, MACROD2, TSHZ3, HLF, CD34, DNAJA1, SCARA5, MME, S100A10, EPHA3, TECR, PALM, GLCE, BZW2, NAALAD2, PCOLCE2, GADD45B, SMAD1, SLC16A1, GXYLT2, RPL22, TENM3, NUAK1, LMO4, PRELP, BIN1, FAM180B, SSPN, TSPAN18, FGD6, CXCL14, MECOM, GCLC, LSP1, BACH2, ANKRD33B, KCNMB4, KIAA1217, STX6, VIPR2, ESRRG, CNIH3, CAMK1D, RGCC, CCNI, TIAM1, RBP4, EVA1A, HSPH1, SOAT2, SKAP2, MFHAS1, RASSF3, ADAM12, FOSB, RAP1GAP2, ARHGEF26, PAK1, ANGPTL4, TMEM120B, FOXD1, FMNL2, PTCH1, ZNF385D, GRIK1, GAMT, MMP23B, TRIM2, NTRK2, TNMD, MGLL, RGS12, GJA1, EDIL3, CNKSR3, SFRP1, COLEC12, FBXL2, ADD3, PDZD2, ADAMTS6, LIMCH1, TPPP3, TCF7L1, CDH7, ALDH1A1, MAP1A, TBC1D10A, NTRK3, RPL7, CRY1, CKB, LRRC1, B3GLCT, CSMD2, DLG1, DHX57, CTPS2, CCDC200, IFRD1, GCNT1, LRRC17, TNXB, TMTC2, ATG10, PRPSAP2, PCDH15, PARP16, KLF5, FIBIN, ABLIM1, ANK3, PHLPP1, MARCHF1, KIF26B, CNN2, ALX4, THSD4, ANOS1, UGT3A2, COL21A1, PAFAH1B3, DMKN, ACAN, CAPN6, PDE1A, CGNL1, NFKBID, RBFOX1, CRYL1, NR1D1, MATN2, CYTH1, PRICKLE1, KLF2, CD55, LDAF1, L3MBTL4, SHC3, LGR4, ADCY2, RPS3A, HBB, ATP10A, RPL5, TBC1D32, ELN, MBOAT1, LAMC3, FRMD4B, DBP, BCL11B, ITGA9, PRRG3, NBPF10, KCNIP1, CCDC88A, CCND1, GAB2, FOXO1, LRRK2, PPP1R13B, HES1, COL11A1, MTSS1, SLC29A1, EPHA4, CACNA1D, IQCK, TSPAN13, TMTC4, RGMA, DCLK1, DKK3, ASTN2, DOK6, WIF1, ARL15, NR1D2, SLC4A7, SSC5D, ARHGAP44, TBC1D12, MYL4, ADAMTS18, HS6ST2, GLI2, ASIP, TNN, DBN1, TCF7L2, MDK, INTS6, BHLHE41, CBX1, BCAR3, MEF2C, ASPN, DCX, PSMD14, PDE9A, RCOR1, CHMP5, COL8A2, LARP1B, DPEP1, IFFO2, RALY, IL17RD, MAST4, EDNRB, CYYR1, NBPF26, PKP4, MAPRE2, TSPAN8, CCNG2, SLIT3, SNCAIP, CALN1, IQSEC1, KIAA1671, DIPK2A, TUBA1A, INPP5F, GNG2, SH3BP5, RNF2, GPRC5B, SLC25A33, CTNNAL1, MEX3B, OGN, EZR, CLIC4, SLC25A25, SEMA6A, CCZ1B, LTBP4, TACC2, EEF2K, SLPI, GNAI3, MSRA, PTN, FNBP1L, PLP1, PLIN3, SCAI, DCC, TYW1B, GSN, GIPC2, DENND2A, KLF15, HPGD, SOX18, SLC26A7, HSPA1B, DKK2, SMS, JAM2, CFHR1, ENHO, ZNF704, ODC1, TMEM158, RFLNB, C1QTNF3, NBPF19, ANGPTL5, PLCB1, NIBAN1, FNDC1, KLF4, GPC3, FGFR2, MXRA5, AFMID, KLF12, CLEC3B, WDFY2, TLL1, PTCH2, CCDC3, SEMA3D, MAF, MAFB, TELO2

Column: 41419_2021_3724_MOESM8_ESM.xlsx-Mes_DP-DS1_CtrlPsor_DEG_SigUpGe-Unnamed_0
Caption: chart in (Fig. 3D) and all differential expression data was listed in (SI Table **4**)  Supplementary table 4
Genes (413): CLSTN3, SBNO2, TMEM45A, CCDC102B, SLCO3A1, SPECC1, SECTM1, S100A9, LY6D, WDR19, EPAS1, CYGB, C1GALT1C1, COL18A1, CDH13, MT1X, IL15RA, TNFRSF21, PLD1, CYP26B1, OSMR, GUCY1A2, RHOBTB3, SAMD5, PTGIR, CEBPB, CXCL2, TFAP2C, PI15, HLA-E, RPL9, CHSY3, NCOA7, ZBTB16, C1orf21, ARHGDIB, CCL19, C1R, DIO2, VMP1, HEG1, SEMA3A, FILIP1L, LRMDA, COL6A5, ADAMTS2, NPTX2, LACTB, LIMD2, PDGFA, ECE1, IRAG1, EPS8, BMP1, PDE10A, SERPINI1, CCN1, H2AJ, LY6E, CLEC2B, AK5, IFI35, TPM2, IGFBP2, SMOC2, TNC, SOCS2, NCBP2AS2, SOD2, IFNGR1, NFKB2, PAPPA, PLXDC1, C2, PLXNA4, KRT16, GLIS3, WASF3, TLN1, RRAS, SORBS3, KRT14, MOXD1, S100A7, BST2, ZC3H12A, TMEM176B, AHRR, TIMP1, TYMP, LRRC32, APOE, FOXQ1, POLR2H, CYP7B1, LGI4, CCL8, FAM20A, ARPC1B, IFITM2, PLXNB2, ELMO1, NEK6, DOCK10, LGALS3BP, MT1E, RASD1, PXDC1, SRP68, CEBPD, ANPEP, SLC19A1, SEPTIN4, NABP1, ITGA1, METRN, HAS2, NR2F2, FAP, KRT6B, KCTD10, PSME2, KHDRBS3, TNFRSF19, DPYD, SLC22A23, CRISPLD2, TNIP1, RIPOR3, KCNIP3, C1S, RERG, MPDZ, IRF9, PHC2, PLSCR1, ITGA8, VASP, TPRG1, ARID5A, MYLK, CXCL1, HIF1A, CTSC, KCNE4, UFL1, TMEM52, TBX3, CRABP1, SASH1, GBE1, PLCL1, TFPI, GSDMD, FRMD4A, NRCAM, LATS2, IFI27, MRGPRF, P4HA2, TNFRSF14, IFI44L, OGFOD3, TNFAIP3, IL34, CREG1, IGFBP4, MAP3K5, GUCY1A1, DOCK5, FADS2, PTPN18, C3, NEURL1B, POLE4, GRIA3, IL15, MASP1, GLUL, IL13RA1, NECTIN3, GUCY1B1, SELENBP1, EGFL6, TMEM176A, PSMB8, TWIST2, CLIC6, MAP7, MUSK, GREM1, PRSS12, STAT1, IFITM1, SLFN5, APOL6, EMILIN1, ENG, MYL9, ADCY3, EXOC1, IGFBP7, GPX3, B4GALT5, COX14, FADS1, NFATC4, PTK7, PPFIA2, COL4A2, UBE2D1, NPAS2, BASP1, ZNF608, ISG15, CHCHD1, GRK5, IFI44, PELO, IRF1, STEAP1, TRPV2, TAPBP, S100A8, HES4, RSPO1, PRKD1, SYTL2, PBX3, GAS6, ADAMTS17, COTL1, NNMT, TOM1, HLA-B, KRT5, TMEM123, COX4I2, PLEKHG1, CACNB2, SPHK1, CASP4, EPSTI1, PDE5A, LDB3, PYGL, PDE7B, GGT5, NHERF2, MYO1D, FAM20C, FMO3, RND3, ZNF703, PTGDS, SMIM3, NKD2, OLFM2, CPM, CACNA2D3, B2M, SLC25A39, BCL3, WIPI1, SART3, SCO2, SLC39A8, TNFAIP6, SMPD1, COXFA4L2, GJC1, EPHB6, GLIS1, DUSP23, CACNA1C, MX2, MT1F, HLA-C, SHMT2, LGALS7B, IFITM3, TPCN1, TRPC6, RSPO4, PTGER4, NT5E, CTSA, PARP8, FLII, TINAGL1, ANGPT1, CFAP69, CSF1, LSAMP, RGS3, CIMAP1B, CTSH, FBLIM1, TCIM, PGF, HMCN1, GBP2, PARP9, COL5A3, CSGALNACT1, LAMC1, FKBP5, SLC6A6, COMP, LBH, SH3RF3, EGFLAM, IL32, IL1R1, AHR, ADGRF5, SIGIRR, MICAL1, STEAP2, SAA1, HLA-A, DEPP1, TAP1, HCN1, INPP4B, PSMB9, PHLDA1, CH25H, RASA3, TCIRG1, AXIN2, CHST11, DRAM1, CRIM1, THBS4, MEST, NCK2, GNL2, HLA-F, CHST15, SNTB1, RIPK2, RGS5, ETS1, KRT6A, BIRC3, CISD3, DTX3L, TSHZ2, CP, ADM, RFX8, GLRX, ACTA2, IRAK1, COL4A1, LAMA4, CFLAR, RARRES2, PGGHG, STEAP4, KRT6C, SYNPO2, MT2A, KCNQ3, CCL2, CCDC146, JCAD, EPHX1, WNT5A, CCDC50, NTM, SDK1, CD74, ABCA9, FOXP1, PARP14, STMN2, SPARCL1, HOXC6, FAS, APCDD1, PTPRE, HLA-DPB1, TRANK1, NFKBIZ, AVPR1A, NLRC5, PRR5, BTN3A2, ARHGEF17, S100A2, LPL, PAG1, DTYMK, PDGFRB, DPY19L2, ANO1, DIRAS3, FAM107A, SAT1, CTSS, SNED1, HAPLN3, CDON, PAPSS2, ITGA7, GPR176, MXRA7, MOSPD2, ABCC9, EFEMP1, C1orf198

Column: 41419_2021_3724_MOESM8_ESM.xlsx-Mes_DP-DS2_CtrlPsor_DEG_SigDown-Unnamed_0
Caption: chart in (Fig. 3D) and all differential expression data was listed in (SI Table **4**)  Supplementary table 4
Genes (100): ARID4B, CBL, NRXN3, MKNK2, HSPA1B, H2BC5, HSPA1A, ITIH5, HEXIM1, DNAJA1, SMG1, GCNT1, RFNG, YPEL5, CTNNA3, LDB2, SESN2, ECI2, SHLD1, ZBTB35, GSG1L, HSD17B13, HSP90AA1, HAPSTR1, INTS6, PRRG3, EPB41L3, JUP, ABCD4, ALDH3A2, RNF19B, RPL21, RNF11, TOB1, GADD45B, AEBP2, ZNRF1, IER3, YAF2, ARL4D, PABPC4, MAMDC2, LARP1B, INSIG1, LARP4, NTM, SLC25A33, CCNT1, ID3, ATP2A2, HSPB1, ZFHX3, LUZP1, RASSF1, MDGA2, NR4A1, ZFP36L2, PABPC1, GKAP1, RASD1, UBE2H, FAM117A, BACE2, ADGRB3, GRP, YPEL2, KDM2A, CSNK1G2, JDP2, FOS, YWHAZ, ZFP36L1, CAMK1D, CCDC80, SERTAD2, SPRED2, HOXB3, NR1D2, KITLG, EIF4A3, DNAJC19, NASP, PEF1, PHLPP1, NCKAP5L, DNAJB1, DDX3X, NFAT5, ARID2, ELL, HNRNPH3, DNAJB4, RDH14, HSPH1, C4orf46, HTR1E, SLC38A2, TTC7B, PLCB4, RYBP

Column: 41419_2021_3724_MOESM8_ESM.xlsx-Mes_DP-DS2_CtrlPsor_DEG_SigUpGe-Unnamed_0
Caption: chart in (Fig. 3D) and all differential expression data was listed in (SI Table **4**)  Supplementary table 4
Genes (41): IFITM2, MYL6, POMP, KRT1, TWIST2, GJB2, KRT6C, SFT2D1, MT1X, KRT6A, S100A11, PRDX5, SERF2, S100A9, BCAP31, ADAR, ABCA6, NNMT, SF3B5, NOP10, GSTK1, SFN, WASHC3, LY6D, PFN1, FN1, GUK1, S100A8, HNRNPR, S100A7, KRT5, OST4, TMSB10, KRT14, YIPF3, SLC40A1, KRT16, S100A2, RAP2B, CNPY3, RAN

Column: 41419_2021_3724_MOESM8_ESM.xlsx-Mes_Fibro_CtrlPsor_DEG_SigDownG-Unnamed_0
Caption: chart in (Fig. 3D) and all differential expression data was listed in (SI Table **4**)  Supplementary table 4
Genes (161): ALDH1A1, IGFBP6, CTSF, FAXDC2, ANKRD33B, CD55, TPPP3, SSPN, COL21A1, ADAMTSL4, CD70, ZSWIM4, TMEM37, HSPA1B, THSD4, CD9, AHNAK2, CCDC146, OPHN1, PSMD14, ITM2A, C14orf132, ZBTB2, MATN4, CCNI, PAMR1, NAALAD2, CFAP161, TULP2, INTS6, ZC3HAV1, GDF10, FGF14, ASPN, CSRNP1, LEPR, SEMA3E, LSMEM1, FHL1, POLG2, GSTM5, TEF, WEE1, NR1D2, PTN, GREB1L, NR1D1, LRRC17, SSC5D, FAM180B, IL17D, QPCT, GXYLT2, SCARA5, IGFBP5, LIMS2, SPACA6, GAS1, TXNIP, BHLHE41, LDAF1, PPL, CCN3, FAM117A, RPS6KA5, DKK2, PCSK1N, CD34, NBL1, MBOAT1, NTN4, HLF, CPVL, SGCZ, SLC25A44, TIMP3, CD83, PI16, TLL1, DPT, LSP1, MYOC, ITGA11, DBP, BBC3, AQP1, SLPI, FN1, HELB, WIF1, ENHO, SEMA4A, NFATC3, GSN, FXYD6, TTC33, CNKSR2, NUP210L, PER2, IRF1, GALNT13, MAFB, MRNIP, CAMK1D, PTCH2, CNTFR, NFATC2, NAV3, CLDN11, EDIL3, LGR5, FOSB, TMEM47, GIPC2, PDZRN4, MAP1A, FAM117B, CLEC3B, ASXL1, DNAJB1, SEMA3B, SMS, CYP4B1, RAMP2, PPP1R10, HPGD, SGCA, SGCG, SUN2, PRRG3, ALCAM, OGN, PCOLCE2, NFKBID, C1QTNF3, HSD3B7, LGALSL, CFD, PCDH7, ZNF385B, EGR1, NIBAN1, CHRDL1, MATN2, RNASE4, FGFBP2, LGALS7, IGFBP3, MSX1, KCNIP1, LTBP4, HS3ST2, SRSF12, PER3, SEMA3D, NELL2, PLBD1, ANGPTL5, CPEB1, PCDH9, SKAP2

Column: 41419_2021_3724_MOESM8_ESM.xlsx-Mes_Fibro_CtrlPsor_DEG_SigUpGen-Unnamed_0
Caption: chart in (Fig. 3D) and all differential expression data was listed in (SI Table **4**)  Supplementary table 4
Genes (331): SPON1, SLC7A5, CACNA1C, GPX3, CXCL2, STARD13, KRT6B, KRT14, SCG5, AVPR1A, SYMPK, CEMIP, PCSK5, CD82, KAZN, IL1R1, KRT6C, A2M, STK17B, PLEKHG1, C1R, SQLE, PSME2, HS6ST1, WTAP, ADAMTS17, ACTA2, GGCT, PDE4B, BACH1, SLC11A2, LARGE1, C11orf96, APOL3, GPM6B, SIRAL2, PALM2AKAP2, CSRP2, PDZRN3, NPC1, LAMA2, ZBTB16, ALKAL2, GLIS3, CREB5, GPD2, G0S2, KRT6A, HES4, KCNE4, TUBB2B, SOD2, DUSP14, DNAJC24, TYMP, FRMD4A, SBNO2, MBD4, BICC1, FAM107B, NPAS2, ISG15, HLA-B, SAT1, KIFC3, MOXD1, SNED1, DCD, RARRES2, RGS3, THAP2, UGCG, FYN, DUSP23, AKR1C1, PCSK1, COL6A6, CRISPLD2, C1GALT1, SERPINE2, DIRAS3, OSMR, CALR, SPOCK1, COL4A1, VMP1, NFATC4, TGFBR2, SERPINB4, PLAU, COL6A3, PTK7, DOCK10, ABCC3, S100A8, HCN1, HSP90B1, SIPA1L2, TWIST2, MT1E, TNFRSF12A, LAMB1, CCL8, WARS1, CACNB2, PLXNA4, SVEP1, CYP26B1, TXNDC17, INPP4B, PAG1, CCL13, TMTC1, CRLF1, LRRC32, MT1G, KRT17, SH3RF3, MASP1, EDNRB, CPM, PTX3, IFITM3, FMN1, ADGRB3, GPR176, CLSTN2, RIPOR3, CDH11, MYO1D, ABCC4, CSGALNACT1, DLG5, TNFAIP6, WIPI1, CLMP, CPXM1, ANPEP, ACSL4, RAB13, ADRA2A, STK17A, GRM7, TSHZ2, RAI14, RPL9, CXCL1, PARP9, RETREG1, FAM110B, HLA-DRA, LRRK1, COL4A4, IL6, EMILIN1, SNAI2, ACO1, TMEM165, ARID5B, PDE4D, MT1X, MSC, SAA1, APELA, JAK2, IGFBP2, GREM1, STEAP2, GLDN, CDC42EP2, GLIS1, TNC, SECTM1, MAP7, PLA2G2A, NRP2, LMCD1, CAPZA1, CDKN3, TPRG1, ITGA1, CHST11, CFB, ANGPT1, SCD, ADAMTS9, SLC25A28, COXFA4L2, CLIC6, GLRX, MYO10, CTSL, CXCL3, ITGA7, IFITM2, FMOD, LY6D, NLRC5, HAPLN3, TPM2, UQCC2, MRPL47, PDPN, HS3ST3A1, PTPN1, NOD1, CYCS, LGALS7B, IRAK2, TMEM45A, MMP19, PTPRM, LRRC15, SH3PXD2B, GALNT10, CALML5, IDH2, DEPP1, FRAS1, HMCN1, STAT1, MT2A, NGFR, ENG, ARID5A, HIF1A, PITPNC1, NINJ1, RUNX1, PDIA4, RUBCNL, MAP4K4, ADARB1, MICALL2, PAPPA, COMP, PDE1A, S100A11, FAM20C, PCBP3, MEDAG, PTGS2, NLGN4X, COL4A2, MT1A, HS6ST3, TNFAIP8, CTSC, GUCY1A1, PHLDB2, PDE10A, SEC61A1, BASP1, MT1M, COL6A5, ABHD17C, H1-2, CHI3L2, IL32, CYP7B1, IRAK3, BMP1, CCDC71L, MT1F, METRN, CTSA, ATR, TIMP1, TCIM, S100A7, IGFBP4, MYCBP2, STEAP4, MDFIC, GALNT15, SLC39A8, APOL2, S100A2, FKBP11, PXDN, SDK1, HIPK2, CARD9, FKBP5, SAA2, FBLIM1, NNMT, PTGIR, KCND3, ADM, KRT16, MTSS2, CFAP69, DIO2, ZNF703, CCL19, SUSD6, CH25H, KRT5, ELL2, STAT2, SLC1A3, FGF7, TLNRD1, RNF152, SMC4, RFX8, S100A9, MTHFD2, TBC1D1, SMOC2, GAL, CHSY1, LSS, GADD45A, SGIP1, MME, GLUL, INSIG1, CD74, STEAP1, NEXN, NICOL1, PHC2, EPS8, SAMD5, CSTA, FAM20A, SMAP2, PLD1, FABP3
